Gene lists read by software from the paper's tables and supplementary files (Rummagene). Names were converted to human gene symbols, whatever the organism studied; row order is not kept.

Genes (754): AACS, ABCA12, ABCA3, ABCB1, ABCB6, ABCC2, ABCC3, ABLIM1, ABTB3, ACOT11, ACSL5, ACTL8, ADAM19, ADAM21, ADAM8, ADAMTS14, ADGRF1, ADGRG1, ADGRL2, AGO1, AHNAK2, AKAP5, AKT3, ALCAM, ALDH16A1, ALDH1L1, ALDH2, AMFR, AMH, ANKRD22, ANKRD29, ANKRD6, ANO1, ANXA1, ANXA10, ANXA2, AOPEP, AP3S1, APBB1, AQP3, ARHGAP24, ARHGAP29, ARHGDIB, ARHGEF19, ARL14EPL, ARL4C, ARTN, ASB13, ATF4, ATG12, ATP2C2, ATP8B1, ATP9A, ATXN1, B3GALNT1, B3GNT4, B3GNT7, BAIAP3, BCDIN3D, BCL11A, BCL6, BDNF, BMI1, BMP4, BMP8A, BTN3A1, BTN3A2, BTNL9, C11orf24, C1QL3, C1R, C1orf116, C2orf15, C6orf141, CACNB4, CALB2, CAMK2D, CAMK2N2, CAPN6, CARD9, CARS1, CASTOR2, CAV1, CAV2, CAVIN3, CCDC102A, CCDC146, CCDC149, CCDC24, CCDC28B, CCDC69, CCDC74B, CCDC77, CCDC88A, CCDC9B, CD109, CD22, CD33, CD44, CD99, CDA, CDC25C, CDIN1, CDK11A, CDKN2B, CDKN3, CEACAM1, CEACAM19, CEMIP, CEP135, CEP170, CHAC1, CHD5, CHRD, CHRNB1, CHST4, CHST6, CHST7, CILP2, CLDN3, CLMP, CLOCK, CLSTN3, CLYBL, CMTM7, CNTLN, CNTNAP2, CNTNAP3, CNTNAP3B, CNTNAP3C, COBLL1, COL13A1, COL4A4, COL4A5, COL4A6, COL5A2, COL9A2, COL9A3, COPS8, CORO2B, CPEB2, CPEB3, CRADD, CRAT, CRISPLD2, CROCC, CRYBG1, CRYM, CSTA, CTSC, CUEDC1, CUX1, CYB5R2, CYP24A1, CYP39A1, CYSRT1, CYTH4, DAAM1, DACT1, DAPP1, DCLK1, DDI2, DENND2B, DENND5B, DEPP1, DGKE, DGKQ, DHRS2, DHTKD1, DKK1, DLG4, DLL4, DMTN, DNAH1, DNAH6, DNAI4, DNAJC22, DOK3, DPP4, DSC2, DSC3, DST, DUSP6, ECM1, EHF, ELMOD1, ELOVL6, EMB, EMP1, ENC1, ENKD1, ENO2, EPB41L4A, EPPK1, EPS8, ERAP2, ESPN, ETV1, EVA1C, EXPH5, F2RL1, FAH, FAM135A, FAM3C, FAR2, FBLIM1, FBLN5, FBN3, FBXL17, FBXO10, FBXO27, FBXO36, FCGBP, FGF9, FGFBP1, FGGY, FHAD1, FHL1, FIP1L1, FIZ1, FKBP7, FMNL3, FN3K, FNDC10, FOLR1, FOXO1, FRMD5, GABPB2, GALNT10, GALNT14, GALNT5, GARIN5A, GATA3, GDF11, GFY, GGACT, GLCCI1, GLDC, GLIPR1, GNAI1, GNAZ, GNG4, GOLT1A, GPC4, GPR15, GPR162, GPR39, GPSM3, GRAMD1B, GRAMD2A, GRB14, GREB1L, GRIN2B, GRIP1, GSDME, GSN, GSTM4, GTF3C1, HAPLN3, HAS3, HBE1, HCN2, HECW1, HID1, HIPK2, HKDC1, HLA-DMB, HLA-DRA, HLTF, HMGCS1, HNF1B, HNF4G, HOXC4, HPSE, HRK, HS3ST3B1, HSH2D, HSPA13, HTR7, HYAL1, ID2, IFIT2, IFIT3, IFITM1, IFTAP, IGF2R, IL15, IL18, IL18R1, IL20RA, ILDR2, INAVA, INPP4B, INSIG1, IRF5, IRS1, IRS2, ITGA10, ITGA6, ITGA7, ITGB4, ITGB5, ITPKB, JAG1, JDP2, JRKL, KAZALD1, KCNAB1, KCNH3, KCNIP2, KCNK6, KCNN4, KCTD7, KHK, KIAA0040, KIAA1614, KIF13B, KIF26B, KIF3C, KIRREL1, KLF12, KLHL13, KLHL22, KLHL24, KLK6, KLRC2, KLRK1, KRCC1, KRT81, KRTCAP3, LACTB2, LAMA2, LAMB1, LAMB3, LAMC3, LARP7, LGALS1, LGR4, LHFPL6, LIF, LIPG, LIX1L, LMO4, LONRF3, LPAR1, LRG1, LRP1, LRP1B, LRRC46, LRRC75B, LRRCC1, LTBP2, LTN1, LURAP1L, MACF1, MACROH2A2, MAGI1, MAL2, MALT1, MAMDC2, MAML2, MAML3, MAN1A1, MAN2B1, MAP1A, MAP2K4, MAP7D1, MAPRE3, MARCHF4, MARCKS, MAST4, MATCAP1, MATN2, MBNL3, MCAM, MCF2L, MDGA1, MEF2C, MEGF8, MEX3B, MIMS1, MINAR1, MKX, MLLT3, MLXIPL, MMP11, MMP23B, MOB3B, MORN1, MOSPD3, MPP7, MR1, MTUS1, MUC1, MUSK, MXD4, MXRA8, MYH15, MYH16, MYO7A, MYOM3, NAV3, NCALD, NCAM1, NDRG1, NECTIN3, NEDD4L, NEK3, NEO1, NES, NHLRC3, NHS, NIBAN1, NIPAL2, NKD1, NKX1-2, NLRP2, NME1-NME2, NME5, NMU, NOXO1, NR2F1, NREP, NRIP1, NRP1, NRP2, NT5E, NTSR1, NUP88, OAS1, OCLN, ODAD2, OMA1, OR51B2, OR51B4, OR51B5, OSBPL1A, P2RX5, P3H1, PABIR2, PABIR3, PACSIN1, PAM, PARD6A, PARP10, PBX1, PBXIP1, PCDHAC2, PCK2, PCOLCE2, PDE4B, PDE9A, PDLIM5, PELI2, PERP, PET117, PGD, PHC1, PHGDH, PIP4K2A, PKIB, PLA2G7, PLCB2, PLD1, PLEKHA7, PLEKHB1, PLGRKT, PLIN4, PLPP3, PLTP, PLXNB1, PMEL, PNPLA5, POLE4, POLR1E, PPP1R1A, PPP3CA, PRAG1, PRDM5, PRELID2, PRF1, PRKAA2, PRPS2, PRR36, PRSS23, PSAT1, PSMB9, PSORS1C1, PTER, PTGES3L-AARSD1, PTGS1, PTGS2, PTK7, PTOV1, PWWP3B, PXMP4, RAB19, RAB31, RAB38, RAB3B, RAB3IL1, RAP1GDS1, RASD2, RASGEF1B, RASGRF1, RASSF2, RASSF3, RASSF8, RBM24, RDH10, RERG, RFLNB, RGL3, RGPD8, RGS17, RGS2, RHOU, RHPN1, RIMS3, RINL, RIOX1, RNF215, RNF43, ROCK1, RPP30, RPS6KA2, RPS6KA5, RTL8A, RTN4RL1, RYR1, S100A14, S1PR5, SACK1B, SAMD3, SATB1, SATB2, SAV1, SCML1, SCN2A, SEC63, SEMA3A, SEMA3B, SEMA3D, SEMA3G, SEMA6C, SERINC2, SERPINB5, SERPINB8, SERPINE1, SERTAD4, SGK1, SH2B2, SH2D5, SH3BP4, SH3TC1, SH3TC2, SHANK2, SHISA4, SHROOM2, SIAE, SLC15A1, SLC16A6, SLC16A9, SLC1A3, SLC20A1, SLC22A17, SLC25A15, SLC27A1, SLC2A12, SLC2A3, SLC31A2, SLC35A1, SLC37A2, SLC4A3, SLC52A3, SLC6A9, SLC71A1, SLIT2, SMARCA1, SMARCA2, SMPD3, SMPDL3B, SMTN, SNPH, SNRNP48, SNTB1, SNX30, SNX9, SORL1, SOX4, SOX9, SPARC, SPATA17, SPATC1L, SPCS2, SPOP, SPP1, SPTB, SPTBN2, SPTSSB, SQLE, SQOR, SSU72, ST6GALNAC5, STN1, STXBP6, STYK1, SUMO3, SUN3, SUSD3, SYNCRIP, SYNPO, SYT11, SYT12, SYT3, SYTL2, TAF12, TAGLN2, TBC1D19, TCAF2, TCN2, TCP11L2, TENM3, TGM2, THRB, TIAM1, TINAGL1, TLN2, TM4SF18, TM7SF2, TMC4, TMED7-TICAM2, TMEM200A, TMEM221, TMEM255B, TMEM59L, TMEM64, TMOD1, TMSB4X, TMT1A, TMTC1, TMTC4, TNFRSF21, TNFRSF25, TNFRSF6B, TNFSF12, TNFSF18, TNFSF4, TNIK, TNNC1, TNS2, TNS4, TOMM5, TP53I3, TP73, TRAPPC2B, TRIM2, TRIM5, TRIM6, TRIML2, TRRAP, TSC22D1, TSHZ1, TSPAN13, TSPAN18, TUBA1A, TUBB4A, TWIST1, TXNRD1, UCP2, ULK2, UNC13D, USP2, VAMP1, VCAN, VKORC1L1, VSNL1, VWA5A, VWA5B2, VWA7, VWCE, WASF3, WASHC2C, WDR6, WNK2, WNT16, WSB2, XYLB, YARS1, ZACN, ZBED2, ZBTB18, ZC3H11B, ZC4H2, ZCRB1, ZDHHC11, ZDHHC14, ZDHHC2, ZDHHC21, ZFHX2, ZFP14, ZFP30, ZFP36L1, ZHX2, ZNF106, ZNF136, ZNF17, ZNF211, ZNF219, ZNF225, ZNF251, ZNF26, ZNF266, ZNF268, ZNF28, ZNF304, ZNF320, ZNF354A, ZNF358, ZNF385A, ZNF385B, ZNF391, ZNF416, ZNF417, ZNF440, ZNF446, ZNF45, ZNF468, ZNF485, ZNF487, ZNF493, ZNF530, ZNF541, ZNF547, ZNF548, ZNF551, ZNF566, ZNF585A, ZNF585B, ZNF586, ZNF607, ZNF608, ZNF613, ZNF704, ZNF708, ZNF711, ZNF724, ZNF738, ZNF75A, ZNF776, ZNF816, ZNF84, ZNF875, ZNF91
Column: 41598_2024_74391_MOESM2_ESM.xlsx-C_ATF4-def_vs_HCT116_DMSO8-Supplementary_Table_2C_Contrast_ATF4-def_DMSO_8h_vs_HCT116_DMSO_8h; 41598_2024_74391_MOESM2_ESM.xlsx-C_ATF4-def_vs_HCT116_DMSO8-Unnamed_1

Genes (757): AACS, ABCA12, ABCA3, ABCB1, ABCB6, ABCC2, ABCC3, ABLIM1, ABTB3, ACOT11, ACSL5, ACTL8, ADAM19, ADAM21, ADAM8, ADAMTS14, ADGRF1, ADGRG1, ADGRL2, AGO1, AHNAK2, AKAP5, AKT3, ALCAM, ALDH16A1, ALDH1L1, ALDH2, AMFR, AMH, ANKRD22, ANKRD29, ANKRD6, ANO1, ANXA1, ANXA10, ANXA2, AOPEP, AP3S1, APBB1, AQP3, ARHGAP24, ARHGAP29, ARHGDIB, ARHGEF19, ARL14EPL, ARL4C, ARTN, ASB13, ATF4, ATG12, ATP2C2, ATP8B1, ATP9A, ATXN1, B3GALNT1, B3GNT4, B3GNT7, BAIAP3, BCDIN3D, BCL11A, BCL6, BDNF, BMI1, BMP4, BMP8A, BTN3A1, BTN3A2, BTNL9, C11orf24, C1QL3, C1R, C1orf116, C2orf15, C6orf141, CACNB4, CALB2, CAMK2D, CAMK2N2, CAPN6, CARD9, CARS1, CASTOR2, CAV1, CAV2, CAVIN3, CCDC102A, CCDC146, CCDC149, CCDC24, CCDC28B, CCDC69, CCDC74B, CCDC77, CCDC88A, CCDC9B, CD109, CD22, CD33, CD44, CD99, CDA, CDC25C, CDIN1, CDK11A, CDKN2B, CDKN3, CEACAM1, CEACAM19, CEMIP, CEP135, CEP170, CHAC1, CHD5, CHRD, CHRNB1, CHST4, CHST6, CHST7, CILP2, CLDN3, CLMP, CLOCK, CLSTN3, CLYBL, CMTM7, CNTLN, CNTNAP2, CNTNAP3, CNTNAP3B, CNTNAP3C, COBLL1, COL13A1, COL4A4, COL4A5, COL4A6, COL5A2, COL9A2, COL9A3, COPS8, CORO2B, CPEB2, CPEB3, CRADD, CRAT, CRISPLD2, CROCC, CRYBG1, CRYM, CSTA, CTSC, CUEDC1, CUX1, CYB5R2, CYP24A1, CYP39A1, CYSRT1, CYTH4, DAAM1, DACT1, DAPP1, DCLK1, DDI2, DENND2B, DENND5B, DEPP1, DGKE, DGKQ, DHRS2, DHTKD1, DKK1, DLG4, DLL4, DMTN, DNAH1, DNAH6, DNAI4, DNAJC22, DOK3, DPP4, DSC2, DSC3, DST, DUSP6, ECM1, EHF, ELMOD1, ELOVL6, EMB, EMP1, ENC1, ENKD1, ENO2, EPB41L4A, EPPK1, EPS8, ERAP2, ESPN, ETV1, EVA1C, EXPH5, F2RL1, FAH, FAM135A, FAM3C, FAR2, FBLIM1, FBLN5, FBN3, FBXL17, FBXO10, FBXO27, FBXO36, FCGBP, FGF9, FGFBP1, FGGY, FHAD1, FHL1, FIP1L1, FIZ1, FKBP7, FMNL3, FN3K, FNDC10, FOLR1, FOXO1, FRMD5, GABPB2, GALNT10, GALNT14, GALNT5, GARIN5A, GATA3, GDF11, GFY, GGACT, GLCCI1, GLDC, GLIPR1, GNAI1, GNAZ, GNG4, GOLT1A, GPC4, GPR15, GPR162, GPR39, GPSM3, GRAMD1B, GRAMD2A, GRB14, GREB1L, GRIN2B, GRIP1, GSDME, GSN, GSTM4, GTF3C1, HAPLN3, HAS3, HBE1, HCN2, HECW1, HID1, HIPK2, HKDC1, HLA-DMB, HLA-DRA, HLTF, HMGCS1, HNF1B, HNF4G, HOXC4, HPSE, HRK, HS3ST3B1, HSH2D, HSPA13, HTR7, HYAL1, ID2, IFIT2, IFIT3, IFITM1, IFTAP, IGF2R, IL15, IL18, IL18R1, IL20RA, ILDR2, INAVA, INPP4B, INSIG1, IRF5, IRS1, IRS2, ITGA10, ITGA6, ITGA7, ITGB4, ITGB5, ITPKB, JAG1, JDP2, JRKL, KAZALD1, KCNAB1, KCNH3, KCNIP2, KCNK6, KCNN4, KCTD7, KHK, KIAA0040, KIAA1614, KIF13B, KIF26B, KIF3C, KIRREL1, KLF12, KLHL13, KLHL22, KLHL24, KLK6, KLRC2, KLRC4-KLRK1, KLRK1, KRCC1, KRT81, KRTCAP3, LACTB2, LAMA2, LAMB1, LAMB3, LAMC3, LARP7, LGALS1, LGR4, LHFPL6, LIF, LIPG, LIX1L, LMO4, LOC102723728, LONRF3, LPAR1, LRG1, LRP1, LRP1B, LRRC46, LRRC75B, LRRCC1, LTBP2, LTN1, LURAP1L, MACF1, MACROH2A2, MAGI1, MAL2, MALT1, MAMDC2, MAML2, MAML3, MAN1A1, MAN2B1, MAP1A, MAP2K4, MAP7D1, MAPRE3, MARCHF4, MARCKS, MAST4, MATCAP1, MATN2, MBNL3, MCAM, MCF2L, MDGA1, MEF2C, MEGF8, MEX3B, MIMS1, MINAR1, MKX, MLLT3, MLXIPL, MMP11, MMP23B, MOB3B, MORN1, MOSPD3, MPP7, MR1, MTUS1, MUC1, MUSK, MXD4, MXRA8, MYH15, MYO7A, MYOM3, NAV3, NCALD, NCAM1, NDRG1, NECTIN3, NEDD4L, NEK3, NEO1, NES, NHLRC3, NHS, NIBAN1, NIPAL2, NKD1, NKX1-2, NLRP2, NME1-NME2, NME5, NMU, NOMO2, NOXO1, NR2F1, NREP, NRIP1, NRP1, NRP2, NT5E, NTSR1, NUP88, OAS1, OCLN, ODAD2, OMA1, OR51B2, OR51B4, OR51B5, OSBPL1A, P2RX5, P3H1, PABIR2, PABIR3, PACSIN1, PAM, PARD6A, PARP10, PBX1, PBXIP1, PCDHAC2, PCK2, PCOLCE2, PDE4B, PDE9A, PDLIM5, PDPK1, PELI2, PERP, PET117, PGD, PHC1, PHGDH, PIP4K2A, PKIB, PLA2G7, PLCB2, PLD1, PLEKHA7, PLEKHB1, PLGRKT, PLIN4, PLPP3, PLTP, PLXNB1, PMEL, PNPLA5, POLE4, POLR1E, PPP1R1A, PPP3CA, PRAG1, PRDM5, PRELID2, PRF1, PRKAA2, PRPS2, PRR36, PRSS23, PSAT1, PSMB9, PSORS1C1, PTER, PTGES3L-AARSD1, PTGS1, PTGS2, PTK7, PTOV1, PWWP3B, PXMP4, RAB19, RAB31, RAB38, RAB3B, RAB3IL1, RAP1GDS1, RASD2, RASGEF1B, RASGRF1, RASSF2, RASSF3, RASSF8, RBM24, RDH10, RERG, RFLNB, RGL3, RGPD8, RGS17, RGS2, RHOU, RHPN1, RIMS3, RINL, RIOX1, RNF215, RNF43, ROCK1, RPP30, RPS6KA2, RPS6KA5, RTL8A, RTN4RL1, RYR1, S100A14, S1PR5, SACK1B, SAMD3, SATB1, SATB2, SAV1, SCML1, SCN2A, SEC63, SEMA3A, SEMA3B, SEMA3D, SEMA3G, SEMA6C, SERINC2, SERPINB5, SERPINB8, SERPINE1, SERTAD4, SGK1, SH2B2, SH2D5, SH3BP4, SH3TC1, SH3TC2, SHANK2, SHISA4, SHROOM2, SIAE, SLC15A1, SLC16A6, SLC16A9, SLC1A3, SLC20A1, SLC22A17, SLC25A15, SLC27A1, SLC2A12, SLC2A3, SLC31A2, SLC35A1, SLC37A2, SLC4A3, SLC52A3, SLC6A9, SLC71A1, SLIT2, SMARCA1, SMARCA2, SMPD3, SMPDL3B, SMTN, SNPH, SNRNP48, SNTB1, SNX30, SNX9, SORL1, SOX4, SOX9, SPARC, SPATA17, SPATC1L, SPCS2, SPOP, SPP1, SPTB, SPTBN2, SPTSSB, SQLE, SQOR, SSU72, ST6GALNAC5, STN1, STXBP6, STYK1, SUMO3, SUN3, SUSD3, SYNCRIP, SYNPO, SYT11, SYT12, SYT3, SYTL2, TAF12, TAGLN2, TBC1D19, TCAF2, TCN2, TCP11L2, TENM3, TGM2, THRB, TIAM1, TINAGL1, TLN2, TM4SF18, TM7SF2, TMC4, TMED7-TICAM2, TMEM200A, TMEM221, TMEM255B, TMEM59L, TMEM64, TMOD1, TMSB4X, TMT1A, TMTC1, TMTC4, TNFRSF21, TNFRSF25, TNFRSF6B, TNFSF12, TNFSF18, TNFSF4, TNIK, TNNC1, TNS2, TNS4, TOMM5, TP53I3, TP73, TRAPPC2B, TRIM2, TRIM5, TRIM6, TRIML2, TRRAP, TSC22D1, TSHZ1, TSPAN13, TSPAN18, TUBA1A, TUBB4A, TWIST1, TXNRD1, UCP2, ULK2, UNC13D, USP2, VAMP1, VCAN, VKORC1L1, VSNL1, VWA5A, VWA5B2, VWA7, VWCE, WASF3, WASHC2C, WDR6, WNK2, WNT16, WSB2, XYLB, YARS1, ZACN, ZBED2, ZBTB18, ZC3H11B, ZC4H2, ZCRB1, ZDHHC11, ZDHHC14, ZDHHC2, ZDHHC21, ZFHX2, ZFP14, ZFP30, ZFP36L1, ZHX2, ZNF106, ZNF136, ZNF17, ZNF211, ZNF219, ZNF225, ZNF251, ZNF26, ZNF266, ZNF268, ZNF28, ZNF304, ZNF320, ZNF354A, ZNF358, ZNF385A, ZNF385B, ZNF391, ZNF416, ZNF417, ZNF440, ZNF446, ZNF45, ZNF468, ZNF485, ZNF487, ZNF493, ZNF530, ZNF541, ZNF547, ZNF548, ZNF551, ZNF566, ZNF585A, ZNF585B, ZNF586, ZNF607, ZNF608, ZNF613, ZNF704, ZNF708, ZNF711, ZNF724, ZNF738, ZNF75A, ZNF776, ZNF816, ZNF84, ZNF875, ZNF91
Column: 41598_2024_74391_MOESM2_ESM.xlsx-C_ATF4-def_vs_HCT116_DMSO8-Unnamed_2

Genes (1002): AACS, AADAC, ABCA12, ABCA3, ABCB1, ABCB6, ABCB9, ABCC2, ABL2, ABLIM1, ABLIM3, ABTB3, ACBD4, ACE, ACOT11, ACSL5, ACTL8, ADAM19, ADAM21, ADAMTS14, ADGRB1, ADGRB2, ADGRF1, ADGRG1, ADGRL2, ADGRV1, ADM, ADM2, ADRB2, AGAP4, AGO1, AHNAK2, AJUBA, AKAP12, AKAP5, AKT3, ALCAM, ALDH1L1, ALDH2, AMFR, ANG, ANKRD18A, ANKRD22, ANKRD34A, ANKRD52, ANO1, ANTXR2, ANXA1, ANXA10, ANXA11, ANXA2, AOPEP, AP3S1, APAF1, APBB1, APOLD1, AQP3, ARC, ARHGAP24, ARHGAP29, ARHGAP33, ARHGDIB, ARL13B, ARL14, ARL14EPL, ARL4C, ARMCX5, ARRDC3, ARRDC4, ARSJ, ARTN, ASB13, ASNS, ATF3, ATF4, ATOSA, ATP2C2, ATP6V1E2, ATP9A, ATXN1, B3GALNT1, B3GALT5, B3GNT2, B4GALNT3, BACH1, BBOF1, BCAM, BCAR1, BCL11A, BCL11B, BCL6, BDNF, BMP4, BTD, BTG2, BTN3A1, BTNL9, C11orf24, C13orf46, C1GALT1C1, C1QL3, C1R, C1orf116, C20orf204, C21orf91, C3orf80, C4B, C6orf132, C6orf141, CACNB2, CACNB4, CALB2, CAMK2D, CAMK2N2, CAMTA1, CAPN6, CARD9, CARS1, CASTOR2, CAV2, CAVIN2, CAVIN3, CBX8, CCDC102A, CCDC122, CCDC149, CCDC157, CCDC30, CCDC71L, CCDC77, CCDC88A, CCDC9B, CCL5, CCN1, CCN2, CCN3, CCNP, CD109, CD22, CD44, CD69, CD99, CDA, CDC25C, CDC42EP2, CDIN1, CDK11A, CDKL2, CDKN2AIP, CDKN2B, CDKN3, CEACAM1, CEACAM19, CEBPG, CENPA, CENPC, CEP170, CFAP184, CFAP44, CFAP74, CGNL1, CHAC1, CHD7, CHRD, CHRNB1, CHST4, CHST6, CHST7, CILP2, CITED2, CLDN15, CLDN3, CLMP, CLYBL, CMTM7, CNN1, CNTLN, CNTNAP2, CNTNAP3, CNTNAP3B, CNTNAP3C, COA6, COBLL1, COL13A1, COL17A1, COL4A4, COL4A5, COL4A6, COL5A2, COL9A2, COMMD3-BMI1, COMT, COPS8, COQ2, CORO2B, CORO6, CPLX1, CPQ, CRACR2B, CRADD, CREB5, CROCC, CRYBG1, CRYM, CSTA, CUEDC1, CYB5R2, CYP1A1, CYP39A1, CYSRT1, CYTH4, DAAM1, DACT1, DAPP1, DCLK1, DCLK2, DCUN1D3, DDI2, DDIT4, DDR2, DEF6, DENND2B, DEPP1, DGKE, DGKQ, DHRS2, DIXDC1, DLL4, DMPK, DNAH5, DNAI4, DNAJC22, DNASE2, DNM3, DNMBP, DOK3, DOLK, DOP1B, DPP4, DPYSL4, DSC2, DSC3, DST, DUSP1, DUSP6, DZIP1L, ECM1, EDAR, EDN1, EEF2KMT, EFHC1, EFNB2, EGFR, EHF, EIF2S2, EIF5AL1, ELMOD1, ELOVL6, EMB, EMP1, ENC1, ENKD1, ENO2, EPB41L4A, EPHA4, EPPK1, EPS8, ERAP2, ERC1, ERRFI1, ETAA1, ETS1, EYA1, F2RL1, FABP6, FAH, FAM110C, FAM193A, FAR2, FASN, FBLIM1, FBN2, FBN3, FBXL17, FCGBP, FGF9, FGFBP3, FGGY, FHAD1, FHDC1, FIP1L1, FKBP7, FMNL3, FNDC10, FOLR1, FOS, FOSB, FOXJ1, FOXO6, FRMD5, FSD1L, FUZ, FZD1, FZD4, GAB2, GABPB2, GADD45A, GADD45G, GAL, GALNT10, GALNT14, GALNT5, GAREM2, GARS1, GATA3, GATA6, GCDH, GCNA, GDF11, GFY, GGACT, GJB3, GK, GLCCI1, GLDC, GNAI1, GNG4, GOLGB1, GOLIM4, GOLT1A, GPC4, GPR15, GPR162, GPR3, GPR39, GPRC5C, GPSM3, GPX8, GRAMD1B, GRAMD2A, GRB14, GREB1L, GRIN2B, GRIP1, GRPEL2, GSDME, GSN, H1-2, HAPLN3, HAS3, HBE1, HCN2, HCN3, HECW1, HEG1, HID1, HIPK2, HKDC1, HLA-DMB, HLA-DQB1, HLA-DRA, HLF, HLTF, HNF1B, HNF4G, HOXA11, HOXB3, HOXC13, HPSE, HS3ST3B1, HSH2D, HSPA13, HSPA1A, HTR1B, HTR7, HYAL1, HYLS1, IAH1, ID2, IER5, IFI30, IFI35, IFIT1, IFIT5, IFITM1, IGF2R, IL15, IL17RE, IL18R1, IL1RAP, IL1RN, IL21R, IL31RA, ILDR2, INAVA, ING1, INHBA, INPP4B, IRAK2, IRF1, IRF6, IRS1, IRS2, ISL2, ITGA10, ITGA6, ITGA7, ITGB4, ITGB5, ITGB8, ITPKB, JAG1, JCAD, JDP2, JUN, KCNH3, KCNIP2, KCNK6, KCNK9, KCNN4, KIAA0040, KIAA1217, KIAA1549, KIAA1614, KIF13B, KIF26B, KIF3C, KIRREL1, KLF12, KLF6, KLF7, KLHL13, KLHL21, KLK6, KLRC2, KLRC3, KLRK1, KMT5C, KRCC1, KRT15, KRT34, KRT6B, KRT81, KRTAP2-3, KRTAP4-11, KRTAP4-12, KRTAP4-7, KRTAP4-9, KRTCAP3, KSR1, LACTB2, LAMB1, LAMB3, LAMC2, LAMC3, LAMP3, LBH, LCA5, LCAT, LDLR, LGR4, LHFPL6, LIAT1, LIF, LINGO1, LIPG, LIX1L, LMNA, LMO4, LOC128125822, LONRF1, LONRF2, LPAR1, LRG1, LRP1, LRP1B, LRRC23, LRRCC1, LSM10, LTBP2, LTK, LTN1, LUZP1, LYNX1, LYRM7, MACF1, MACROH2A2, MAGI1, MAK, MAL2, MALL, MALT1, MAMDC2, MAML2, MAML3, MAN1A1, MAN2B1, MAP1A, MAP3K8, MAP7D1, MAPK8IP2, MARS1, MAST4, MATCAP1, MATCAP2, MATN2, MC1R, MCAM, MDGA1, MEF2C, MEST, MEX3A, MEX3B, MGAM, MIMS1, MKI67, MKX, MMP23B, MNS1, MOCOS, MOK, MOSMO, MPP7, MR1, MSH3, MSH4, MST1, MSX1, MTSS1, MTUS1, MUC1, MUSK, MXD1, MXRA8, MYB, MYH15, MYH16, MYH3, MYLIP, MYO7A, MYOM3, MYPN, NAAA, NAB2, NAV3, NCALD, NCAM1, NDRG1, NDRG4, NECTIN3, NEDD4L, NEIL1, NEK3, NEO1, NES, NEU1, NF1, NFATC2, NFKBIA, NFKBIZ, NHSL1, NIBAN1, NIPAL2, NKD1, NLGN3, NLRP2, NMB, NMT2, NMU, NOG, NOL4L, NOS1AP, NOTCH4, NOXO1, NR2F1, NREP, NRG1, NRIP1, NRP1, NRP2, NT5E, NUAK2, NUDT7, NUP88, OAS1, OBSCN, ODAD2, ODF2L, OLFM2, OMA1, OR51B2, OR51B4, OR51B5, OSBPL1A, OSCP1, OSR1, OSR2, OXCT1, P2RX5, P2RY11, P3H1, PABIR2, PABIR3, PACSIN1, PALM3, PAM, PAQR6, PARD6A, PARP10, PBX1, PBXIP1, PCK2, PCOLCE2, PCSK9, PDE11A, PDE4B, PDE4D, PDK4, PDLIM5, PDZD7, PELI1, PELI2, PERP, PET117, PGAP1, PGD, PHC1, PHF13, PHF14, PHGDH, PIK3R1, PIP4K2A, PKIB, PLA2G7, PLCB2, PLD1, PLEKHA5, PLEKHA6, PLEKHA7, PLEKHB1, PLEKHD1, PLEKHG5, PLEKHO2, PLGRKT, PLIN5, PLK2, PLPP3, PLTP, PLXNB1, PMEL, PNPLA5, POLE4, POLR1E, PPP1R12B, PPP1R1A, PPP1R3B, PPP1R3F, PPP3CA, PRDM2, PRELID2, PRF1, PRKAA2, PRKCG, PRMT6, PRPS2, PRR36, PRRG4, PRSS23, PSAT1, PSMB9, PSMG4, PSPH, PTER, PTGER4, PTGES3L, PTGS1, PTGS2, PUDP, PWWP3B, PXMP4, RAB19, RAB31, RAB36, RAB38, RAB3IL1, RAC3, RAET1L, RALGPS1, RAP1GDS1, RAP2B, RAPH1, RASGEF1B, RASSF2, RASSF3, RASSF8, RBBP8, RBM24, RBP5, RC3H1, RCAN3, RERE, RERG, RFLNB, RGL3, RGS2, RHOB, RHOBTB3, RHPN1, RINL, RIOX1, RND1, RNF215, RNF217, RNF223, RNF43, RP1L1, RPP30, RPS6KA2, RPS6KA5, RSL24D1, RTL8A, S100A14, S1PR5, SACK1B, SAMD3, SARDH, SATB1, SATB2, SAV1, SCN2A, SEMA3A, SEMA3B, SEMA3D, SEMA3E, SERINC2, SERPINB5, SERPINE1, SERTAD4, SESN2, SETMAR, SGK1, SGPP2, SH2D5, SH3BP4, SH3TC1, SH3TC2, SHANK2, SHFL, SHISA4, SHROOM2, SIAE, SIX4, SLC16A6, SLC16A9, SLC17A7, SLC1A3, SLC1A4, SLC1A5, SLC20A1, SLC25A15, SLC25A25, SLC26A2, SLC27A1, SLC2A12, SLC2A3, SLC31A2, SLC35A1, SLC35F6, SLC35G1, SLC37A2, SLC38A1, SLC4A3, SLC6A9, SLC7A1, SLC7A11, SLC7A5, SLFNL1, SLIT2, SLK, SMAD9, SMAP1, SMARCA1, SMARCA2, SMPD3, SMTN, SNTB1, SNX30, SNX9, SOCS1, SOCS3, SORL1, SOWAHD, SOX13, SOX4, SOX9, SPARC, SPATA13, SPATA17, SPATC1L, SPCS2, SPEN, SPON1, SPP1, SPRY2, SPRY4, SPTB, SPTSSB, SQOR, ST3GAL3, ST6GALNAC5, STARD9, STC2, STN1, STX1A, STXBP6, STYK1, STYXL1, SUMF1, SUMO3, SUN3, SUSD3, SVIL, SYBU, SYNCRIP, SYNE1, SYNE2, SYNGAP1, SYNPO, SYT12, SYT3, SYTL2, TAF12, TAGLN, TAGLN2, TBC1D19, TBX19, TCN2, TDRD6, TECTA, TENM3, TENT5B, TESC, TFAP2A, TFB2M, THAP10, THBS1, THRB, TIAM1, TIAM2, TIGD1, TIMM21, TINAGL1, TLN2, TM4SF1, TM7SF2, TMC4, TMCC3, TMEM158, TMEM200A, TMEM205, TMEM221, TMEM255B, TMEM41B, TMEM64, TMOD1, TMT1A, TMTC1, TMTC4, TNF, TNFAIP3, TNFRSF21, TNFRSF25, TNFRSF9, TNFSF12, TNFSF18, TNFSF4, TNIK, TNS2, TNS4, TOGARAM1, TOMM5, TP73, TRAPPC2B, TRIB3, TRIM15, TRIM6, TRIML2, TSC22D2, TSC22D3, TSEN15, TSHZ1, TSPAN18, TTBK2, TTC21B, TTLL11, TUBA1A, TUBB4A, TUFT1, TWIST1, TXNDC16, TXNRD1, TYW1B, UACA, UCP2, ULBP1, ULK2, UNC13D, USP53, VAMP1, VCAN, VCL, VEGFA, VKORC1L1, VSNL1, VWA1, VWA5A, VWA7, VWCE, WASF3, WASHC2C, WDR6, WEE1, WNK2, WNT10B, WNT16, WSB2, WWC2, WWTR1, YARS1, YPEL3, ZBED2, ZBTB18, ZBTB4, ZC3H11B, ZC3H12A, ZC4H2, ZCRB1, ZDHHC11, ZDHHC21, ZFP14, ZFP30, ZFP36, ZMYND15, ZNF136, ZNF211, ZNF219, ZNF225, ZNF230, ZNF26, ZNF266, ZNF268, ZNF28, ZNF304, ZNF320, ZNF365, ZNF385A, ZNF385B, ZNF391, ZNF416, ZNF417, ZNF44, ZNF440, ZNF441, ZNF443, ZNF45, ZNF462, ZNF468, ZNF480, ZNF485, ZNF487, ZNF527, ZNF530, ZNF541, ZNF543, ZNF547, ZNF548, ZNF551, ZNF559, ZNF564, ZNF566, ZNF585A, ZNF585B, ZNF586, ZNF587B, ZNF607, ZNF608, ZNF613, ZNF627, ZNF658, ZNF675, ZNF704, ZNF711, ZNF724, ZNF749, ZNF776, ZNF792, ZNF823, ZNF84, ZNF860, ZNF875, ZNF91, ZNG1F
Column: 41598_2024_74391_MOESM2_ESM.xlsx-D_ATF4-def_vs_HCT116_Tg2-Supplementary_Table_2D_Contrast_ATF4-def_Tg_2h_vs_HCT116Tg_2h; 41598_2024_74391_MOESM2_ESM.xlsx-D_ATF4-def_vs_HCT116_Tg2-Unnamed_1

Genes (1010): AACS, AADAC, ABCA12, ABCA3, ABCB1, ABCB6, ABCB9, ABCC2, ABL2, ABLIM1, ABLIM3, ABTB3, ACBD4, ACE, ACOT11, ACSL5, ACTL8, ADAM19, ADAM21, ADAMTS14, ADGRB1, ADGRB2, ADGRF1, ADGRG1, ADGRL2, ADGRV1, ADM, ADM2, ADRB2, AGAP4, AGO1, AHNAK2, AJUBA, AKAP12, AKAP5, AKT3, ALCAM, ALDH1L1, ALDH2, AMFR, ANG, ANKRD18A, ANKRD22, ANKRD34A, ANKRD52, ANO1, ANTXR2, ANXA1, ANXA10, ANXA11, ANXA2, AOPEP, AP3S1, APAF1, APBB1, APOLD1, AQP3, ARC, ARHGAP24, ARHGAP29, ARHGAP33, ARHGDIB, ARL13B, ARL14, ARL14EPL, ARL4C, ARMCX5, ARRDC3, ARRDC4, ARSJ, ARTN, ASB13, ASNS, ATF3, ATF4, ATOSA, ATP2C2, ATP6V1E2, ATP9A, ATXN1, B3GALNT1, B3GALT5, B3GNT2, B4GALNT3, BACH1, BBOF1, BCAM, BCAR1, BCL11A, BCL11B, BCL6, BDNF, BMP4, BORCS8-MEF2B, BTD, BTG2, BTN3A1, BTNL9, C11orf24, C13orf46, C1GALT1C1, C1QL3, C1R, C1orf116, C20orf204, C21orf91, C3orf80, C4B, C6orf132, C6orf141, CACNB2, CACNB4, CALB2, CAMK2D, CAMK2N2, CAMTA1, CAPN6, CARD9, CARS1, CASTOR2, CAV2, CAVIN2, CAVIN3, CBX8, CCDC102A, CCDC122, CCDC149, CCDC157, CCDC30, CCDC71L, CCDC77, CCDC88A, CCDC9B, CCL5, CCN1, CCN2, CCN3, CCNP, CD109, CD22, CD44, CD69, CD99, CDA, CDC25C, CDC42EP2, CDIN1, CDK11A, CDKL2, CDKN2AIP, CDKN2B, CDKN3, CEACAM1, CEACAM19, CEBPG, CENPA, CENPC, CEP170, CFAP184, CFAP44, CFAP74, CGNL1, CHAC1, CHD7, CHRD, CHRNB1, CHST4, CHST6, CHST7, CILP2, CITED2, CLDN15, CLDN3, CLMP, CLYBL, CMTM7, CNN1, CNTLN, CNTNAP2, CNTNAP3, CNTNAP3B, CNTNAP3C, COA6, COBLL1, COL13A1, COL17A1, COL4A4, COL4A5, COL4A6, COL5A2, COL9A2, COMMD3-BMI1, COMT, COPS8, COQ2, CORO2B, CORO6, CPLX1, CPQ, CRACR2B, CRADD, CREB5, CROCC, CRYBG1, CRYM, CSTA, CUEDC1, CYB5R2, CYP1A1, CYP39A1, CYSRT1, CYTH4, DAAM1, DACT1, DAPP1, DCLK1, DCLK2, DCUN1D3, DDI2, DDIT4, DDR2, DEF6, DENND2B, DEPP1, DGKE, DGKQ, DHRS2, DIXDC1, DLL4, DMPK, DNAH5, DNAI4, DNAJC22, DNASE2, DNM3, DNMBP, DOK3, DOLK, DOP1B, DPP4, DPYSL4, DSC2, DSC3, DST, DUSP1, DUSP6, DZIP1L, ECM1, EDAR, EDN1, EEF2KMT, EFHC1, EFNB2, EGFR, EHF, EIF2S2, EIF5AL1, ELMOD1, ELOVL6, EMB, EMP1, ENC1, ENKD1, ENO2, EPB41L4A, EPHA4, EPPK1, EPS8, ERAP2, ERC1, ERRFI1, ETAA1, ETS1, EYA1, F2RL1, FABP6, FAH, FAM110C, FAM193A, FAR2, FASN, FBLIM1, FBN2, FBN3, FBXL17, FCGBP, FGF9, FGFBP3, FGGY, FHAD1, FHDC1, FIP1L1, FKBP7, FMNL3, FNDC10, FOLR1, FOS, FOSB, FOXJ1, FOXO6, FRMD5, FSD1L, FUZ, FZD1, FZD4, GAB2, GABPB2, GADD45A, GADD45G, GAL, GALNT10, GALNT14, GALNT5, GAREM2, GARS1, GATA3, GATA6, GCDH, GCNA, GDF11, GFY, GGACT, GJB3, GK, GLCCI1, GLDC, GNAI1, GNG4, GOLGB1, GOLIM4, GOLT1A, GPC4, GPR15, GPR162, GPR3, GPR39, GPRC5C, GPSM3, GPX8, GRAMD1B, GRAMD2A, GRB14, GREB1L, GRIN2B, GRIP1, GRPEL2, GSDME, GSN, H1-2, HAPLN3, HAS3, HBE1, HCN2, HCN3, HECW1, HEG1, HID1, HIPK2, HKDC1, HLA-DMB, HLA-DQB1, HLA-DRA, HLF, HLTF, HNF1B, HNF4G, HOXA11, HOXB3, HOXC13, HPSE, HS3ST3B1, HSH2D, HSPA13, HSPA1A, HTR1B, HTR7, HYAL1, HYLS1, IAH1, ID2, IER5, IFI30, IFI35, IFIT1, IFIT5, IFITM1, IGF2R, IL15, IL17RE, IL18R1, IL1RAP, IL1RN, IL21R, IL31RA, ILDR2, INAVA, ING1, INHBA, INPP4B, IRAK2, IRF1, IRF6, IRS1, IRS2, ISL2, ITGA10, ITGA6, ITGA7, ITGB4, ITGB5, ITGB8, ITPKB, JAG1, JCAD, JDP2, JUN, KCNH3, KCNIP2, KCNK6, KCNK9, KCNN4, KIAA0040, KIAA1217, KIAA1549, KIAA1614, KIF13B, KIF26B, KIF3C, KIRREL1, KLF12, KLF6, KLF7, KLHL13, KLHL21, KLK6, KLRC2, KLRC3, KLRC4-KLRK1, KLRK1, KMT5C, KRCC1, KRT15, KRT34, KRT6B, KRT81, KRTAP2-3, KRTAP4-11, KRTAP4-12, KRTAP4-7, KRTAP4-9, KRTCAP3, KSR1, LACTB2, LAMB1, LAMB3, LAMC2, LAMC3, LAMP3, LBH, LCA5, LCAT, LDLR, LGR4, LHFPL6, LIAT1, LIF, LINGO1, LIPG, LIX1L, LMNA, LMO4, LOC102723728, LONRF1, LONRF2, LPAR1, LRG1, LRP1, LRP1B, LRRC23, LRRCC1, LSM10, LTBP2, LTK, LTN1, LUZP1, LYNX1, LYRM7, MACF1, MACROH2A2, MAGI1, MAK, MAL2, MALL, MALT1, MAMDC2, MAML2, MAML3, MAN1A1, MAN2B1, MAP1A, MAP3K8, MAP7D1, MAPK8IP2, MARS1, MAST4, MATCAP1, MATCAP2, MATN2, MC1R, MCAM, MDGA1, MEF2B, MEF2C, MEST, MEX3A, MEX3B, MGAM, MIMS1, MKI67, MKX, MMP23B, MNS1, MOCOS, MOK, MOSMO, MPP7, MR1, MSH3, MSH4, MST1, MSX1, MTSS1, MTUS1, MUC1, MUSK, MXD1, MXRA8, MYB, MYH15, MYH3, MYLIP, MYO7A, MYOM3, MYPN, NAAA, NAB2, NAV3, NCALD, NCAM1, NDRG1, NDRG4, NECTIN3, NEDD4L, NEIL1, NEK3, NEO1, NES, NEU1, NF1, NFATC2, NFKBIA, NFKBIZ, NHSL1, NIBAN1, NIPAL2, NKD1, NLGN3, NLRP2, NMB, NMT2, NMU, NOG, NOL4L, NOMO2, NOS1AP, NOTCH4, NOXO1, NPIPB3, NR2F1, NREP, NRG1, NRIP1, NRP1, NRP2, NT5E, NUAK2, NUDT7, NUP88, OAS1, OBSCN, ODAD2, ODF2L, OLFM2, OMA1, OR51B2, OR51B4, OR51B5, OSBPL1A, OSCP1, OSR1, OSR2, OXCT1, P2RX5, P2RY11, P3H1, PABIR2, PABIR3, PACSIN1, PALM3, PAM, PAQR6, PARD6A, PARP10, PBX1, PBXIP1, PCK2, PCOLCE2, PCSK9, PDE11A, PDE4B, PDE4D, PDK4, PDLIM5, PDPK1, PDZD7, PELI1, PELI2, PERP, PET117, PGAP1, PGD, PHC1, PHF13, PHF14, PHGDH, PIK3R1, PIP4K2A, PKIB, PLA2G7, PLCB2, PLD1, PLEKHA5, PLEKHA6, PLEKHA7, PLEKHB1, PLEKHD1, PLEKHG5, PLEKHO2, PLGRKT, PLIN5, PLK2, PLPP3, PLTP, PLXNB1, PMEL, PNPLA5, POLE4, POLR1E, PPP1R12B, PPP1R1A, PPP1R3B, PPP1R3F, PPP3CA, PRDM2, PRELID2, PRF1, PRKAA2, PRKCG, PRMT6, PRPS2, PRR36, PRRG4, PRSS23, PSAT1, PSMB9, PSMG4, PSPH, PTER, PTGER4, PTGES3L, PTGS1, PTGS2, PTP4A1, PUDP, PWWP3B, PXMP4, RAB19, RAB31, RAB36, RAB38, RAB3IL1, RAC3, RAET1L, RALGPS1, RAP1GDS1, RAP2B, RAPH1, RASGEF1B, RASSF2, RASSF3, RASSF8, RBBP8, RBM24, RBP5, RC3H1, RCAN3, RERE, RERG, RFLNB, RGL3, RGS2, RHOB, RHOBTB3, RHPN1, RINL, RIOX1, RND1, RNF215, RNF217, RNF223, RNF43, RP1L1, RPP30, RPS6KA2, RPS6KA5, RSL24D1, RTL8A, S100A14, S1PR5, SACK1B, SAMD3, SARDH, SATB1, SATB2, SAV1, SCN2A, SEMA3A, SEMA3B, SEMA3D, SEMA3E, SERINC2, SERPINB5, SERPINE1, SERTAD4, SESN2, SETMAR, SGK1, SGPP2, SH2D5, SH3BP4, SH3TC1, SH3TC2, SHANK2, SHFL, SHISA4, SHROOM2, SIAE, SIX4, SLC16A6, SLC16A9, SLC17A7, SLC1A3, SLC1A4, SLC1A5, SLC20A1, SLC25A15, SLC25A25, SLC26A2, SLC27A1, SLC2A12, SLC2A3, SLC31A2, SLC35A1, SLC35F6, SLC35G1, SLC37A2, SLC38A1, SLC4A3, SLC6A9, SLC7A1, SLC7A11, SLC7A5, SLFNL1, SLIT2, SLK, SMAD9, SMAP1, SMARCA1, SMARCA2, SMPD3, SMTN, SNTB1, SNX30, SNX9, SOCS1, SOCS3, SORL1, SOWAHD, SOX13, SOX4, SOX9, SPARC, SPATA13, SPATA17, SPATC1L, SPCS2, SPEN, SPICE1, SPON1, SPP1, SPRY2, SPRY4, SPTB, SPTSSB, SQOR, ST3GAL3, ST6GALNAC5, STARD9, STC2, STN1, STX1A, STXBP6, STYK1, STYXL1, SUMF1, SUMO3, SUN3, SUSD3, SVIL, SYBU, SYNCRIP, SYNE1, SYNE2, SYNGAP1, SYNPO, SYT12, SYT3, SYTL2, TAF12, TAGLN, TAGLN2, TBC1D19, TBCEL-TECTA, TBX19, TCN2, TDRD6, TECTA, TENM3, TENT5B, TESC, TFAP2A, TFB2M, THAP10, THBS1, THRB, TIAM1, TIAM2, TIGD1, TIMM21, TINAGL1, TLN2, TM4SF1, TM7SF2, TMC4, TMCC3, TMEM158, TMEM200A, TMEM205, TMEM221, TMEM255B, TMEM41B, TMEM64, TMOD1, TMT1A, TMTC1, TMTC4, TNF, TNFAIP3, TNFRSF21, TNFRSF25, TNFRSF9, TNFSF12, TNFSF18, TNFSF4, TNIK, TNS2, TNS4, TOGARAM1, TOMM5, TP73, TRAPPC2B, TRIB3, TRIM15, TRIM6, TRIML2, TSC22D2, TSC22D3, TSEN15, TSHZ1, TSPAN18, TTBK2, TTC21B, TTLL11, TUBA1A, TUBB4A, TUFT1, TWIST1, TXNDC16, TXNRD1, TYW1B, UACA, UCP2, ULBP1, ULK2, UNC13D, USP53, VAMP1, VCAN, VCL, VEGFA, VKORC1L1, VSNL1, VWA1, VWA5A, VWA7, VWCE, WASF3, WASHC2C, WDR6, WEE1, WNK2, WNT10B, WNT16, WSB2, WWC2, WWTR1, YARS1, YPEL3, ZBED2, ZBTB18, ZBTB4, ZC3H11B, ZC3H12A, ZC4H2, ZCRB1, ZDHHC11, ZDHHC21, ZFP14, ZFP30, ZFP36, ZMYND15, ZNF136, ZNF211, ZNF219, ZNF225, ZNF230, ZNF26, ZNF266, ZNF268, ZNF28, ZNF304, ZNF320, ZNF365, ZNF385A, ZNF385B, ZNF391, ZNF416, ZNF417, ZNF44, ZNF440, ZNF441, ZNF443, ZNF45, ZNF462, ZNF468, ZNF480, ZNF485, ZNF487, ZNF527, ZNF530, ZNF541, ZNF543, ZNF547, ZNF548, ZNF551, ZNF559, ZNF564, ZNF566, ZNF585A, ZNF585B, ZNF586, ZNF587B, ZNF607, ZNF608, ZNF613, ZNF627, ZNF658, ZNF675, ZNF704, ZNF711, ZNF724, ZNF749, ZNF776, ZNF792, ZNF823, ZNF84, ZNF860, ZNF875, ZNF91, ZNG1F
Column: 41598_2024_74391_MOESM2_ESM.xlsx-D_ATF4-def_vs_HCT116_Tg2-Unnamed_2

Paper: PMC11447041 (part 2 of 5)
